Paper: PMC11811008
Gene lists read by software from the paper's tables and supplementary files (Rummagene). Names were converted to human gene symbols, whatever the organism studied; row order is not kept.

Column: 42003_2025_7641_MOESM3_ESM.xlsx-Fig_4-Unnamed_1
Genes (9): SLC39A8, SLC39A14, ALOX15, LPO, SLC7A11, GPX4, SLC3A2, ACSL4, LPCAT3

Column: 42003_2025_7641_MOESM3_ESM.xlsx-Fig_8-Unnamed_1
Genes (9): SLC39A14, SLC39A8, SLC7A11, ALOX15, ROS1, LPCAT3, GPX4, SLC3A2, ACSL4
